Paper: PMC10265985 (part 12 of 28)
Gene lists read by software from the paper's tables and supplementary files (Rummagene). Names were converted to human gene symbols, whatever the organism studied; row order is not kept.

Column: pnas.2300052120.sd04.xlsx-Interneu_II-GeneId
Caption: Dataset S04 (XLSX)  Click here for additional data file
Genes (188): PAK5, NR3C1, CNTN1, DENND2A, LARGE1, KIDINS220, EML5, FRMD4A, PCNX2, CA10, CCDC81, SSH1, SFMBT2, ZNF248, POU2F2, CHORDC1, HSPA6, COP1, SH3GL2, ICA1L, MARCHF1, TMEM117, GPHRB, INPP4B, MYO16, APP, CERS6, ARL17B, FMR1, HSPA4L, OPA1, MAP2, CELF2, ACTR3C, FBXL14, SESN3, GFOD1, FXR1, GABBR2, UBE2D3, DHX29, ATP2C1, NKIRAS1, NCAM1, RETREG1, HSPD1, HSPB1, TSEN15, MIB1, ZBTB16, DIXDC1, SEZ6L, RAPGEF4, SIPA1L1, DNAJB6, BAG3, GALNT17, HSPA1A, RAB3IP, KIF5C, TTC28, GNAO1, APPL2, ERBIN, AJAP1, TRIO, HSPA1B, FRRS1L, OGA, DNAJB1, GALNT16, MRPS6, TENT4B, IER5, GALNT14, PKN2, TMTC2, MINDY2, NPAS2, TARBP1, NSD3, RIPOR2, ENOSF1, CACYBP, ANTXR1, SEPTIN7, TTLL7, GALNT7, ADARB2, AGAP3, TAFA2, PHF21A, ENOX1, NALCN, HFM1, CMSS1, SLC5A3, DNM3, ZFPM2, BABAM2, AHCTF1, STXBP5, LIMK2, ANTXR2, SOS2, CACNA2D3, SCGN, MAP2K4, TSHZ1, SGSM1, BTBD8, MAPRE2, HRH3, PLPPR5, C17orf67, HNRNPU, AUTS2, CKAP5, GRM3, SNAP23, CAP2, CEP192, XKR6, AOPEP, HSP90AA1, PTGES3, HSPA4, CEP112, SORBS2, CAMK1D, TRPM3, LINC02798, CCDC59, SPIN3, KCNQ2, SCN1A, DECR1, FASN, AKAP12, PLEKHD1, YWHAG, ANKRD36B, SH3KBP1, HIBCH, POT1, AFDN, SNAP25, SIPA1L3, CPLANE1, GRK3, PRKN, DYNC2I1, SH3BGR, MTUS2, GNAL, SERPINE2, EPS15, DOP1A, ECHDC2, STIP1, BACE2, DNAJA4, NTNG1, HSPH1, TPCN1, ANO4, SPATS2L, OSBPL1A, KANSL1, TUT4, PCNX1, MOB4, NPAS3, PRNP, ITPRID2, SYN3, CDC42BPA, KDM5A, PPM1H, PLCG2, PRKCE, VCAN, TNRC6B, SORBS1, FAF1, BCAN, BID, PATJ

Column: pnas.2300052120.sd04.xlsx-Micro-GeneId
Caption: Dataset S04 (XLSX)  Click here for additional data file
Genes (6): GNLY, FMR1, LRMDA, HSPA1B, FYB1, HSPA1A

Column: pnas.2300052120.sd04.xlsx-Oligo-GeneId
Caption: Dataset S04 (XLSX)  Click here for additional data file
Genes (302): ATP5F1B, EIF5, AUTS2, SEPTIN7, CACYBP, MYO1D, SHTN1, ITFG1, JMJD6, LANCL1, MVB12B, CCT4, ARB2A, MIB1, ATP1A1, MORF4L2, ST13, CWF19L2, FER, ATP2C1, IL6ST, DNAJB2, ELOVL5, TMEM63A, GRID2, SERPINH1, PPP1R3C, VRK2, LANCL2, HSPB1, KDM5A, ACER2, ZNF808, ERBIN, TCP1, TTLL7, DLG2, CHORDC1, TENT4B, DNAJB6, DNAJA4, IL17RB, NCAM2, CACNA2D1, GCNA, DNAJA1, EEF1G, AOPEP, BNIP3L, RUVBL2, ZNF536, YWHAG, FERMT3, AHCTF1, CLK3, PRNP, HSP90AB1, STIP1, PLAAT3, APP, ZBTB20, NALCN, AHNAK, ARHGAP5, NOP58, BAG3, FXR1, CPEB4, TLE4, ZNF638, RAP2A, CERS6, SORBS1, RNF141, KIF6, OAZ1, BCAS2, CYP39A1, L3MBTL1, TRIM26, CCT5, KCNAB1, BRD2, OTUD7A, MOB4, TSPYL2, ASAP1, MCU, DST, SEPTIN4, PHLDB1, FKBP4, TBPL1, AZIN1, DHDH, SOD1, PCDH9, NUFIP2, INTS6, KLHL25, TET3, IL1RAPL1, CAMK2D, SUGT1, NRXN3, MRPS6, PLEKHH1, RETREG1, MOG, DPYSL2, PTK2, FRMD5, MOB3B, TUBB4A, SLC38A2, COP1, MKNK2, CTNNA3, HSPA1A, PMVK, TRAK2, TENT2, FBXO11, HSPH1, RAC1, ZNF516, PALM2AKAP2, EPN2, OSBPL1A, ZNF83, MAP7D2, P4HA1, MXD1, LPGAT1, SBNO1, SEMA6A, ADAM17, TANC1, HSPA1B, FCHSD2, DYSF, PCSK6, HSPA1L, ENOX2, PRKN, AHSA1, PRPF40A, C17orf67, LPAR1, APLP2, CLK1, SNAP23, GPBP1, TSC22D2, TCEAL9, CRYAB, TJP1, CCDC88A, SQSTM1, GREB1L, FAM13C, FKBP5, RNF13, TMTC4, PDXK, RANGAP1, UBL3, FNIP1, HSPA4L, DNAJB4, UNC5C, ZNF106, BAZ2A, POLG2, PNISR, WAC, NAA16, ZBTB7A, HSPA8, ZNF24, FTCDNL1, PLLP, GRID1, HMGB1, POU2F2, ABHD3, POLR2F, VPS35L, SELENOP, SLC24A2, SLC5A3, FOS, DAAM2, TRA2B, NSD3, HERC4, IER5, EIF4G2, ANGEL2, CYTH1, MAP1A, USPL1, DPP6, SLC25A18, PLCL1, ANK2, RAPGEF5, KMT2A, NUDC, DPYD, KANSL1L, RRAGD, NUCB1, CCT3, PROX1, GPHRB, PDE1C, PDE4DIP, HSPD1, WHRN, TSPYL4, GLDN, FBXW10B, ABCC5, SFPQ, PNLDC1, RNF220, HNRNPU, MAP2K4, PTPRD, OPA1, UBE2B, ITPRID2, XPO1, PCNX1, MND1, ADAMTS1, PPP2R2B, SLC39A6, EPS8, ARAP2, NFAT5, UBC, WWOX, HSP90AA1, NOP56, KIAA1328, GATM, CHLSN, SC5D, CCDC81, ANKRD36C, ECPAS, HECW2, PCDH10, CDH20, HIBCH, SLC25A13, MTMR7, MAFB, NKRF, GYS1, BACE2, FBXO32, HSPA9, PPID, SESN3, PPP1R15A, MBP, SLC5A11, NPAS3, PPP1R16B, TPT1, PTGES3, TAOK3, UBB, LCOR, SH3BGR, SPMAP2L, HSPA6, KCNH8, ZFAND2A, CLDN11, GAS7, ZNF708, TUT4, CNTNAP4, HSPA4, PCF11, FBN1, HSPE1, FMR1, GRAMD2B, DLC1, DNAJB1, RCOR3, GIPC2, ADAM10, SH3D19, MTCH1, EIF4G3, ARMCX5-GPRASP2

Column: pnas.2300052120.sd04.xlsx-OPC-GeneId
Caption: Dataset S04 (XLSX)  Click here for additional data file
Genes (184): ONECUT1, UBR2, THY1, MFF, GRIA4, LEMD3, MAPRE2, PCDH9, BEND4, DNM3, GIPC2, MT-ND5, CRISPLD2, MT-ATP6, HSPA4, CFDP1, CUEDC1, ABHD3, PDS5A, PDZRN3, DCAF5, MAP1A, SESN3, BCAS1, ITM2B, MAGI3, SMARCA2, MAPT, SF1, SLC7A5, DST, ATP2C1, MAP2K4, GCNA, ADGRL3, HERC4, QKI, WSB1, GPBP1, DNAJA1, NCOA2, CCDC59, CLASP1, PTGES3, MSMO1, NFAT5, MT-ND4, CCDC88A, HMGN1, HSP90AA1, APP, ARGLU1, ZNF708, DNAJA4, HSPA4L, HSPA1B, USP47, PGAP1, MRPS6, CACYBP, CRYAB, TANC1, CADM2, NAA16, CLASP2, FKBP5, ST13, ATP5F1B, CWF19L2, ZNF516, HIBCH, USPL1, GPHRB, OSBPL3, AHCTF1, B3GAT2, ITGB3BP, OSBPL1A, HNRNPU, XYLT1, HSPB1, LRP1B, HSPE1, HEPN1, FMR1, TENT5A, MYRFL, CNTN1, SNX22, CD9, HSPD1, MT-ND3, SRSF11, HSPA6, CAP2, RAB11A, NUDC, CD46, CAMSAP2, ZFPM2, HUNK, ZSWIM6, CERS6, ST3GAL6, RGS7, TCP1, OPA1, AFAP1L2, KLRC2, HSP90AB1, SCN3A, CAMK2D, JAM3, BAG3, SMAD1, AHSA1, SLC5A3, SOX5, MIB1, FKBP4, ABI1, TENT4B, ADCY8, UBE2H, SUGT1, MCU, SORBS1, KIZ, TNK2, PTPN13, AIG1, CCT4, FXR1, TSHZ1, DNAJB2, SRSF10, SH3BGR, MPDZ, HSPA9, KDM5A, CHORDC1, PRICKLE2, MACF1, KANSL1L, HSPA1A, CMYA5, PRKD1, DNAJB1, MOB4, ZNF83, USP54, P4HA1, STIP1, MARCHF1, CHD2, XPO1, MAP2, MBOAT7, PAPOLA, DNAJB6, YARS1, R3HDM1, TRAF4, KCNQ2, DECR1, ARHGAP5, HSPH1, HMGB1, SGIP1, NAV2, SETD5, MT-CO2, CDH10, PLPPR5, S100B, NOP58, FKTN, SORCS1, STK33, BTD, BACE2, SAMTOR, RANGAP1, SERPINH1

Column: pnas.2300052120.sd10.xlsx-Bergmann_Glia-GeneId
Caption: Dataset S10 (XLSX)  Click here for additional data file
Genes (671): GSAP, NEFM, NOP56, CNTRL, TRPM3, FRMPD2, DDX17, LRRC7, ADAM32, SENP7, MEIS1, CST3, ALKBH5, ACER2, SNX3, NFIA, CIRBP, GYG1, ABI1, AKAP10, CYRIA, TSC22D2, USPL1, SKI, CRIM1, PCSK6, HIKESHI, ANKFN1, PCDH19, TRIM26, KAT6B, ELOVL5, GRID1, SDCCAG8, TUT4, SPOCK2, KANSL1, PCDH10, BANP, ETF1, RORA, MOB4, RGN, RCOR3, GOLGA8B, TARS1, RNF111, ACOT7, LPP, SLC25A18, DDX3X, LAMA4, CDH20, BRD2, GNG12, DGKE, CSNK1A1, PARVB, RNF152, DCUN1D1, TMPRSS9, SLC35D4, UAP1, LSAMP, APTX, RYR3, PHYHIPL, LATS2, KCNQ2, THSD7A, NAA50, LAMA2, ABHD3, ZNF24, ANKDD1A, TMEM108, KCNMA1, MBNL2, YY1, SYNM, OPA1, RALGDS, LHFPL6, PPP2CB, NUDT9, AKT3, PGAP1, MACF1, CNN3, ERBIN, RANBP2, HIPK1, CARS1, CCDC59, GATM, NTM, NAALADL2, SERPINE2, LONP2, ENO1, LIMS1, LARGE1, AEBP1, DOCK5, PAPOLA, SOS1, MAP2K3, SGK1, RAB6B, FBXL14, SOX4, TOP1, CLIP2, ZNF462, GPM6B, SLC1A3, TNRC6B, TBL1XR1, RGS4, GFPT2, LRRC23, SEPTIN4, SPRED3, NKRF, CACNA1E, KCNS3, MGAT4C, STX8, TRPS1, PLCD1, TAOK3, CRYZ, UBXN2A, CWF19L2, ATXN10, OSBPL1A, SH3D19, ZNF98, PLSCR4, JDP2, YARS1, GIGYF2, BBS9, FYN, PTPA, SLC5A3, MTCH1, ABCA8, RAB39A, SPART, LONRF3, KCND2, ICA1L, XPO1, AGBL4, PDZRN4, KCNN2, CPEB4, ERBB4, DNAJC7, BCKDHB, CCT6A, PPP4R4, SLC7A11, AQP4, IER5, MYH9, PTPRM, ARID5B, PDLIM5, ZNF609, HIF3A, CCT4, CGAS, FTL, SORBS1, ST13, EZR, WWOX, TMOD1, PRPF38A, ENTREP1, MARK3, CCDC102B, PON2, TOB1, LRP1, HSPA9, ABTB2, NAMPT, ATP5F1B, SCMH1, CABLES1, ARSJ, GRIA4, SLC25A13, NLGN1, SUN1, MYLIP, SEPTIN9, RTN3, UGGT2, ARHGAP31, ZNF83, EIF1, SQSTM1, NKTR, PDE9A, SELENOW, FREM1, TCF4, STON1-GTF2A1L, DECR1, CNTNAP3B, PRNP, HSPD1, ADAMTSL3, MIB1, STPG4, EPS8, WFDC1, OGT, ST6GALNAC3, TTN, TSPYL4, DPYSL3, UBE2H, WDR49, TAF15, KDM2A, TECR, MLLT10, ASCC1, SCARA3, SLC25A33, IRF2BP2, IGF1R, JUN, AFF3, ZMAT1, ATP2C1, MCC, COL5A3, HIPK4, KLHL32, GYS1, GNAS, MCU, LMNTD1, UBE2D3, CLASP2, LDLRAD3, CLIP1, RAB21, ELAVL3, BAG3, DLG2, FKBP5, ZNF771, TCEAL9, CBLB, DCP1B, NR4A3, PPP1R9A, NUDC, MYRIP, QKI, FSHR, SEMA6A, BLM, ITGB3BP, NTRK3, NPAS3, OAT, IMMP2L, MCL1, STAT3, AHNAK, PHF3, ABCC5, IVNS1ABP, EIF5, MALRD1, GRIA1, PLOD2, MAP2, TBC1D1, MAP4K5, ZHX3, MT3, GABRB1, DPYSL2, WHRN, TSPYL2, AHSA1, GRIK1, MAGI2, HIBADH, NR3C2, ANKRD42, LRP4, GPHRB, ACSS3, GPCPD1, MRPL18, CSMD1, CAB39L, PRKD2, NBPF26, GATAD1, TPT1, HNRNPA2B1, NCAM2, RHOJ, PDE10A, NOP58, ANKRD37, HERC4, HS6ST3, MOB1B, SVIL, ZNF608, ELMO1, ZNF280D, TP53BP2, C1orf226, APOE, MBOAT7, GADD45B, KANSL1L, ALDH1A1, SLC3A2, KDM5A, PCBP1, HSPA6, TET3, HSPA4, B4GALT5, RGS2, RERG, MAP3K5, FAM13C, FTO, CLK1, SEMA4A, FTCDNL1, ACSBG2, KLHL25, RNF10, HSPB8, AP4B1, FER, RPS6KA2, IARS1, FARS2, ZMYM4, CCDC14, FBXO11, MXD1, SCD5, CCDC88A, AP5M1, TTC17, KDM4C, UBE2B, HSPA4L, NR4A1, RAC1, CFAP54, CCDC144A, PLEKHG4B, SIPA1L2, PLCH1, MAP4K3, CPQ, CRB1, FOS, KLF12, SGCD, ITGA5, STIP1, LSMEM1, ACSL3, CCT3, SLC39A11, SCAPER, CKS2, JMJD6, PDXK, UPP2, RPH3A, FAM171A1, TPCN1, MKNK2, HSP90AA1, RANGAP1, TSHZ1, NCEH1, CHORDC1, MOB3B, PKP4, CPNE8, HNRNPU, ARHGAP5, LHCGR, FGF14, DNAJB2, WDPCP, INTS6, COPA, SLC38A2, EXOC4, DPP6, NEO1, HDLBP, UBB, RAD51B, DISC1, DIRAS2, UBR2, EPS15, PSAT1, EEF1G, CAMK2D, BCAR3, CHLSN, FMN2, PLOD3, CNTN4, SEZ6L, NCKAP5, KITLG, HSPE1, HSPA1A, SESN2, GPM6A, MMP16, PPP3R1, LRRTM4, RPS9, CNDP2, ANKRD36B, MORF4L2, PAQR3, METTL15, TNIK, NFKBIZ, MAIP1, DYNC2H1, FERMT3, TCP1, ZNF516, PIP5K1C, FOXP1, NFAT5, CRYAB, SLC39A6, MYH14, NAA16, APP, IL6ST, TENT5A, PRDM5, STK40, ADAMTS9, SMYD3, YWHAG, PARD3B, RUVBL2, PSIP1, KIAA1217, RYBP, ANGPT1, SLC4A4, AGBL3, IFRD1, SLC4A1AP, CLK3, MPDZ, DNAJA4, SETD5, BID, SUGT1, SEPTIN7, PGK1, GUCY1A2, UGP2, HSPA8, EIF4A1, ZFAND3, DNAJB6, RAPGEF2, ZNF701, UBQLN1, DNTTIP2, FGFR1, PLOD1, HSPA1B, CCT5, CAP2, ARHGEF28, SPMAP2L, CTNNA3, TET1, MARCHF6, LIMCH1, RNF11, ATP13A3, PLCG2, TENM2, ZFYVE16, NUCB1, SFXN5, ADD3, DNAJB4, INVS, PRKN, SOD1, SAMTOR, FRY, NEDD4L, ZFPM2, DST, APPL2, CACNA2D3, ZFAND2A, APC, CLU, MYEF2, SERPINH1, SARAF, TPI1, GRID2, PIBF1, BCAS2, MARCHF1, TOB2, TBC1D14, ASAP1, C17orf67, ELF1, GABRG1, AUTS2, G0S2, ESRRG, PPIP5K2, PTGES3, PROX1, SRSF11, STAT2, CHDH, SMAD1, ERRFI1, CAPRIN2, DDR2, BCAS3, PPP1R15A, MORC2, PNLDC1, HSP90AB1, SMARCA2, NALF1, EIF4G3, USP47, GABRG3, CLYBL, TEX9, PMVK, MYO9A, JAM2, NUFIP2, ASTN1, CACYBP, PRX, HSPB1, HNF4G, GRM5, TLE3, PCDH17, OSBPL3, PCBP2, TANC1, STK33, SLC7A5, ADHFE1, DGKG, RNF13, AHCTF1, FXR1, C3orf70, TENT4B, MAPK8, FKBP4, ADK, TMC4, ETNK1, ASB3, MRPS6, ADCY2, RNF38, CCDC81, MAPRE2, CRYL1, SAMD4A, GPHRA, HIBCH, DNAAF9, GCNA, SPATA6, ADAM9, SLC20A2, FGFR2, RTN4, SERPINI2, CHRNA5, HSPA1L, LGI1, PPP2R2B, KCNE4, NME7, TDRD3, CRADD, LARP4, PSAP, EWSR1, UBC, TXNIP, CHD1, FNBP1L, DYNC2I1, EBF1, DHDH, EN2, PCSK5, MAFB, PPID, GPBP1, FAM135B, DNAJB1, ST6GAL2, ENAH, HSPH1, KTN1, IL17RB, RFX3, CRY1, PRLR, DNAJA1, HMGB1, CCT8, SLC39A14, FMR1, PACRG, JAM3, GIPC2, SMAD2, CARMIL1, LRBA, BACE2, SOX6, SESN3, GPN1, HUNK, SLC38A1, MGST1, RHEB, SPOCK3, ATF3, PPP1R10, P4HA1, ZBTB11

Column: pnas.2300052120.sd10.xlsx-Astrocyte-GeneId
Caption: Dataset S10 (XLSX)  Click here for additional data file
Genes (457): ELOVL5, ECHDC2, MYO10, WSB1, STK33, DNAJA4, GCLC, PARN, KCTD1, JARID2, MGST1, ITPRID1, PPP2R2B, UBA5, RPL3, GPM6A, CNN3, PRDM5, BBX, LDLRAD4, CCDC171, STRIP1, ZNF280D, ETNPPL, ERBIN, ATP2C1, HSPB8, EMC2, APP, TIMP3, ZRANB2, GINS3, ABHD3, WAC, TRPM3, FERMT3, SMAD1, PCDH7, RAPGEF2, HMGB1, KIF2A, PSMG4, SLC44A1, ZNF462, SLC39A11, IFT43, DHDH, FTCDNL1, CFAP69, C2CD5, RMND5B, FBXO11, ZHX3, GPBP1, SLC9A8, KITLG, CLIP4, CD44, RNF13, ANKRD36B, BACE2, ZNRF3, SGCD, ATP5ME, APC, SLC22A15, PTPN4, FARP1, CC2D2A, HSPA1B, C2orf72, RIC3, YTHDC2, CACYBP, NR2C1, PDZRN3, CST3, ZNF83, GPAM, MYEF2, SAMD12, FKBP4, CD38, CHST9, CECR2, SORBS1, IMMP1L, PLOD2, ARB2A, CCNY, KDM2A, IER5, LAMA4, MGAT4C, ACSL3, TTC17, ZNF609, SQSTM1, CNTLN, NR3C2, LPP, LRRC3B, ASXL1, NAA16, CCT4, MYO9A, TPST1, ATP2B2, AGL, PLEKHA7, SNAP91, TET1, FAT1, LRRC23, RYK, ATR, ARRB1, HSPA4L, POU2F1, TGFBR3, RGN, DSCAM, HIF3A, AKT3, GPR158, TBL1XR1, TECR, RORA, KIDINS220, MAP2, CABLES1, KCNN3, REV1, GNAQ, PLPPR5, OPHN1, DST, HUNK, ASAP1, KIAA1328, SLC35D4, UBR2, CCPG1, TBL1X, CPNE8, NOVA1, YAP1, SLC25A33, ZFAND3, UST, XPR1, VPS54, PTGES3, RPS21, PLPP1, HSPE1, JAZF1, NADK2, ARID4B, EIF4G3, HMGN3, PABPN1, SLC38A1, P4HA1, HSP90AB1, MFSD2A, CACNA2D3, ZFHX2, SGK3, SYT9, LMBRD1, OSBPL3, PLEKHG1, STAT3, YTHDC1, MIB1, ARHGAP5, UBE2H, COG6, AGBL4, RHOB, ATP13A3, MTA3, GMPR, DNAJB6, CLU, BAG3, PDLIM5, SOX6, SETD5, PHACTR3, SOD2, CDKAL1, TTYH1, DYNC2I1, SIK2, GHR, NRXN1, DPP8, POU6F2, VAT1L, NBPF14, NAV2, TP53BP2, IL17RB, SPEN, EPS8, RPS6KC1, KANSL1L, RASL12, TTC14, PAM, MMP16, PPP2CB, FAM228B, SCMH1, NME7, ASCC1, LGI1, SLC6A11, HDLBP, ENTREP1, HSPH1, GABRG1, MYBPC1, GRAMD1C, COL5A3, LCOR, SESN3, NKTR, FMR1, ACYP2, IFT88, ERBB4, PARP6, DENND5B, KTN1, OSBPL1A, PNLDC1, OSBPL11, KDM5A, UBE2D3, KIAA0930, RFX7, AHCTF1, NKAIN3, HSPB1, MICU3, HSPA6, VPS45, MT2A, TSC22D2, CHORDC1, MAGI2, MTX2, NR3C1, LIMS1, GRAMD2B, RIMKLB, NTM, FAM184A, GNAS, SLC7A11, NALF1, DCAF5, COPA, SLC14A1, ABI1, SUGT1, TNS3, ZNF516, NCAM1, EPB41L2, MAP7, LMO3, SAMD4A, KAT6B, RSRC1, ANO6, CRY1, ADCY2, CD47, HSPD1, VPS13B, APTX, KCND2, F5, CYTH1, NAA50, EXT1, HIBADH, SSPN, CMC2, DIXDC1, HERC4, PRKD1, RLF, SPPL2B, SERPINE2, RPS6KA2, SCN1A, PAN3, BMPR1B, HMGCLL1, CLEC16A, SOX5, USP47, HDAC4, PTPRT, EPHA4, ZMAT1, NAV3, PDE5A, CAMK2D, TPCN1, HIVEP2, CSGALNACT1, CPQ, TMEM232, AKAP7, CACNA1B, HPSE2, SESN1, SMYD3, HSPA8, UBXN2A, PPP3R1, SYNPO2, RETREG1, SPATA6, PAPLN, SMARCA2, HSP90AA1, PEAK1, SIPA1L1, AP5M1, NPL, ITGAV, ZNF827, DNAJA1, ST6GAL2, ZNF248, RANBP3L, ANKFN1, XYLT1, HTRA1, GPC5, SH3BGR, HIBCH, WNK2, CREBBP, ELOVL6, LARGE1, CRACD, AGO4, RBM26, NEDD4L, COL22A1, SON, PHYHIPL, TANC1, ATXN10, WDR49, CDH20, GOLGA8B, PDGFRB, NRIP1, SLC25A29, BMP2K, SLC25A48, MBNL2, KDM5B, VEGFA, EEF1A1, MBD5, JAKMIP2, SDCCAG8, PRNP, NPAS3, ETNK1, CERS6, SLC18B1, NFAT5, RPL37, RPL30, DDX17, PPP1R15A, URI1, ANO10, DENND2B, USP33, TRIM26, DMTF1, SLC20A2, LRP4, PRKACB, SLC7A5, EVI5, CLASP2, DNAJB1, PSME4, PRICKLE2, FBXL5, MFHAS1, ATP5F1B, OPA1, PALLD, ZNF254, MCC, ISCU, MACF1, MTCH1, FXR1, CLK1, MOB4, PDZRN4, ST13, LDLRAD3, CRIM1, REV3L, UQCRC2, SLC25A13, RALGPS1, NR2F1, FKBP5, GNG12, PLCG2, SGCE, CBLB, HSPA9, STIP1, MTMR3, MAPRE2, GSTA4, HNF4G, MID1, SCD5, HSPA1L, SLC4A4, ATG4C, CHD6, SLC5A3, SERPINH1, DDR2, MAP4K3, MEGF10, SYBU, ADD3, SNX29, KIAA1755, LRRC7, XPO4, SERPINI2, MT3, FRMPD2, PAPOLA, HNRNPU

Column: pnas.2300052120.sd10.xlsx-Oligo-GeneId
Caption: Dataset S10 (XLSX)  Click here for additional data file
Genes (135): ATP2C1, CLK1, PLAAT3, ELOVL5, MAP2K4, CCT4, CLDN11, HNRNPU, HSP90AB1, GPBP1, SEPTIN7, DPP6, DLG2, KDM5A, KLHL25, TAOK3, CWF19L2, BAG3, DNAJB1, HSPB1, PCNX1, RETREG1, HSPD1, YWHAG, ENOX2, NFAT5, DNAJB6, TUT4, MOG, UNC5C, USPL1, PTPRD, MBP, PROX1, HSPA6, CAMK2D, KMT2A, KANSL1L, CACYBP, TANC1, STIP1, HERC4, GYS1, SLC38A2, AOPEP, ADAM17, ATP5F1B, CTNNA3, SEPTIN4, ZNF536, HSPA1L, MTCH1, MAP1A, PRNP, DNAJA4, AHSA1, ASAP1, HSPH1, UBC, FKBP4, L3MBTL1, NSD3, PRKN, NUFIP2, INTS6, HIBCH, EIF5, CHORDC1, NAV2, ERBIN, IL17RB, BNIP3L, CPEB4, TUBB4A, NRXN3, P4HA1, TLE4, HSPA4L, FRMD5, PPP2R2B, PPP1R15A, DHDH, MORF4L2, AHNAK, HMGB1, ZBTB7A, ITPRID2, SLC5A3, SPMAP2L, FXR1, FOS, ST13, HSPA1B, CCDC88A, FCHSD2, ABHD3, ZZZ3, TENT2, VPS35L, PDE1C, TET3, SERPINH1, RELCH, GRAMD2B, OPA1, IL1RAPL1, DNAJA1, ECPAS, MRPS6, FMR1, CERS6, ZNF516, ADAM10, SLC39A6, PALM2AKAP2, XPO1, PLEKHH1, FKBP5, HSP90AA1, UBL3, SESN3, MCU, IER5, PTGES3, GRID2, COP1, BRD2, CHN2, SELENOP, MOB4, NPAS3, ZNF83, VRK2, CHLSN, TENT4B

Column: pnas.2300052120.sd10.xlsx-OPC-GeneId
Caption: Dataset S10 (XLSX)  Click here for additional data file
Genes (42): FXR1, SGIP1, CMYA5, ITM2B, MAP2K4, NAA16, CHORDC1, HSPA1B, HUNK, MAP2, KLRC2, HEPN1, ATP2C1, DNAJB1, ARHGAP5, SORCS1, OSBPL3, ONECUT1, PTGES3, STIP1, FKTN, CRISPLD2, QKI, BAG3, APP, HSPA4L, HSPA6, ST13, HIBCH, STK33, CERS6, MRPS6, MOB4, LRP1B, PCDH9, MT3, HSPH1, TANC1, FMR1, CWF19L2, SESN3, HSP90AA1

Column: pnas.2300052120.sd10.xlsx-Microglia-GeneId
Caption: Dataset S10 (XLSX)  Click here for additional data file
Genes (6): HSPA1A, LRMDA, GRID2, GNLY, FMR1, FYB1

Column: pnas.2300052120.sd10.xlsx-Interneuron-GeneId
Caption: Dataset S10 (XLSX)  Click here for additional data file
Genes (20): DNAJB1, TENT4B, HSPH1, TMEM117, ABHD3, HSPA6, MOB4, FMR1, NRG1, SCGN, BLM, CACNA2D3, CHORDC1, HSPA4L, CARMIL1, AHNAK, HMGB1, ENOX1, GALNT17, CAP2

Column: pnas.2300052120.sd10.xlsx-Interneuron_II-GeneId
Caption: Dataset S10 (XLSX)  Click here for additional data file
Genes (54): INPP4B, VWC2L, HSPA4L, TRPM3, GRK3, YWHAG, ARL17B, ANTXR2, NSD3, OGA, PRNP, AFDN, GNAL, SEPTIN7, LARGE1, CPLANE1, CACNA2D3, PCNX1, PAK5, PRKN, BABAM2, MIB1, PCNX2, ANKRD36B, GALNT17, TUT4, FMR1, ECHDC2, RIPOR2, SH3GL2, TAFA2, ERBIN, DOP1A, MARCHF1, CKAP5, FASN, CA10, RETREG1, AOPEP, APPL2, ITPRID2, CARMIL1, COP1, VCAN, HUNK, PATJ, MINDY2, HSPH1, CHORDC1, NTNG1, BTBD8, HIBCH, SLC5A3, SCGN

Column: pnas.2300052120.sd02.xlsx-AstroI-GeneId
Caption: Dataset S02 (XLSX)  Click here for additional data file
Genes (340): CSNK1E, PIP5K1B, FHOD3, ARHGEF3, RNF19A, WDR49, TAFA1, PHLPP1, LGR6, ETV6, PLCG2, VCAN, TMEM108, FAM184A, ENTREP1, SEPTIN7, BRINP2, SEPTIN11, PTPN9, TNC, CLYBL, B4GALT5, NTRK3, TMEM184B, CAMK2G, RASD1, ALDH1L1, SPOCK1, ADGRB1, AHCYL1, DNM3, GFAP, TUBB2B, HLA-C, IGFBP7, GALNT16, SAMD4A, SGCZ, TPCN1, CRISPLD1, B2M, HMGCLL1, DST, NTM, DLC1, CHD9, WIF1, MAOB, DCHS2, SLC9A9, OTUD7A, FAXDC2, TAFA5, EYA1, ANGPT1, YBX3, IFITM3, PPFIA1, KLF7, BHLHE40, FTH1, VEGFA, GRM3, HPSE2, XAF1, TMTC1, WFDC1, AFF3, MMD2, ST6GALNAC5, ZHX2, OXTR, PRKG1, TNS1, PGK1, MTSS2, AQP4, PBX1, DTNA, OSBPL3, GRIK4, FKBP5, NALF1, SLC25A33, EFNA5, PDE3B, NRXN1, CHI3L1, FGFR3, PLOD2, HILPDA, LUC7L3, GNAO1, CNKSR2, SORBS1, GRIA2, BCL6, RFTN1, SYBU, COL16A1, SYNE1, ATP1B2, AGBL4, TRIO, CACNA2D3, TMBIM1, PIK3C2A, C1orf198, NAV1, FGF2, CPNE8, IL6ST, IFI44, ACTB, SLC7A2, SLC39A14, ADAM12, RGS6, CMYA5, SLC15A2, PPFIA2, NPNT, STK3, ETV5, PHF21B, GADD45B, MT1X, DPYSL3, ABCC9, GPM6A, BARD1, MYO6, FSTL5, ANO5, DPYSL5, CD44, CNTNAP3B, PLSCR4, SOX9, STAT1, C1RL, STAT3, MAPRE2, GLIS3, APBA1, NHSL1, EPHB1, PLSCR1, F3, LRMDA, GABRA2, LRRTM4, HES1, EAF2, TOM1L2, MED12L, FREM2, ZIC1, ADAMTS17, YTHDF1, TENM4, PELI2, ITGB4, RPS27, C3orf70, PDE8B, MPPED2, RHBDL3, GNA12, IRAG1, CEP85L, RHOB, SLC24A3, CLU, ARL17B, CNN3, RGL1, GNG7, PAMR1, KLF12, PARP9, MACF1, CARMIL1, SLC14A1, AFF1, MRTFB, HIF1A, PLCE1, GAPDH, MYO9A, PRICKLE2, GAB2, PDE3A, ESRRG, SERGEF, GAREM1, KCND3, PTPRD, CHRDL1, CDH10, C1S, EPHA4, KCNMB2, DGKG, HIPK3, DPY19L1, TSC22D1, RIMS1, POU6F2, DAAM2, LRRC4C, ACSS3, NCKAP5, ELL2, DGKB, PDE4D, RHOJ, PLEKHA6, CDH23, CHST11, DENND2A, MBOAT2, PARD3, RNPC3, ASPH, KCND2, PSMG4, DPYSL2, FLRT2, ZNF98, CTNNA2, TOX, BAG3, JAKMIP1, RORB, OAF, SOBP, PARP14, OSMR, KAZN, SCG3, MFHAS1, SGCD, TPST1, UNC5D, CALN1, WARS1, ARHGAP5, ITPKB, APOL6, MGST1, SERPINA3, PIP4K2A, MT1M, RALGDS, RERG, SEL1L3, SH3RF3, FRMD4A, SEMA3E, JUNB, OLFM1, CTXND1, IRS2, IMMP2L, NDRG2, CSPG5, CAMK4, ZFP36, CPM, PFKFB3, KLF9, CACNA1C, ARHGAP24, SLC20A2, TNFRSF1A, PDE7B, LTBP1, ANGPTL4, COL5A3, PLD5, IFI44L, ARHGAP26, CLIC4, HS3ST5, IARS1, GASK1A, ABCD2, TNS3, NEO1, SRGAP3, PLEKHA5, FADS2, MED13L, HGF, OSBPL6, TANC1, SFXN5, ERBIN, RFX4, PRKCQ, SEPTIN9, WASF3, MAP3K14, SLC1A2, LIMCH1, NKAIN2, SYTL4, LYN, DGKZ, MFGE8, PKIA, ARHGAP39, FUT9, COLEC12, CKB, DPP10, ANKRD28, SON, SMAD1, SAT1, SLC27A1, ZFYVE28, BMP2K, GLI3, BICC1, RYR3, NAV2, VAV3, BRINP3, PTPRG, PLCH1, FAM20C, LRIG1, NKAIN3, NRP1, OSBPL11, GAN, DNAH7, ITPKC

Column: pnas.2300052120.sd02.xlsx-AstroII-GeneId
Caption: Dataset S02 (XLSX)  Click here for additional data file
Genes (610): TPST1, EZR, EAF2, NALF1, TSC22D1, PIP4K2A, SPARCL1, PREX2, RHOJ, SNTA1, PHLPP1, YARS1, ZBTB16, CTSH, GLIS3, FGFR3, AFF3, ADGRV1, VAV3, ZC3H12C, RGS9, GADD45A, TNS1, ZFHX4, ADAMTS17, SLC9A9, ANO4, PFKFB3, FRY, DNER, MASP1, ADAMTS19, MYO6, MAOB, NAMPT, WARS1, DST, GNA12, PER3, ENPP2, HVCN1, DCHS2, CYCS, ESRRG, AFF1, OLFM2, ADAM12, CACNA1C, SLCO1C1, INSIG1, PLCB4, JUNB, ADGRB3, DNAJC6, OSBPL3, SPON1, HIP1R, TENM2, SYNDIG1, DPYD, ETV6, APOL6, PTCHD1, MKLN1, CP, PLEKHA6, LIMCH1, MSMO1, CYP4F12, TOP6BL, ACSS3, TAB2, ITGB8, ANGPT1, CD99, CNN3, MATN2, LTBP1, ELF2, MED13L, KLF7, NDRG2, ID1, PRR16, ADGRB1, MFGE8, SHISA6, PAMR1, ATP11A, AGBL4, OSMR, MAST4, GRID2, PHACTR1, TANC1, CHST11, MAPK4, MOK, MCC, MICALL2, THSD1, SYTL4, XAF1, CD38, WDR17, GRIA1, POU6F2, SYNPO2, MSI2, NAV1, TET3, DPYSL2, ROR1, TERF2IP, NRCAM, TGFB2, DDX3X, PLD5, CNTNAP3B, GALNT13, HS3ST5, RNPC3, FRMD4A, TOB1, HS3ST3A1, PGK1, ZDHHC14, OSBPL6, SFXN5, BICC1, STK32A, ALPK1, SGCD, MMD2, AHNAK, PTPRG, DCLK1, BRINP2, COL4A2, TRIM22, PRELID2, SON, SHROOM2, MBOAT2, ITPKC, SCG3, SLC25A48, ATP2C1, LYVE1, SMAD1, COL16A1, DNAH7, GALNT16, IFITM3, FAT1, DLGAP1, RORA, PCED1B, SLC7A2, BRINP1, FRMD5, FHOD3, MAP1B, SLC1A2, ZHX2, TMEM132B, AHI1, AP1S2, EYA1, PALLD, ZNF98, ENTREP1, PLSCR1, FRMPD3, GPM6B, RGS7, ABCD3, CLIC4, PPFIA2, L3MBTL4, OLFM1, TPCN1, GFOD1, DPYSL3, PDE4D, FGD4, SLC25A33, SGCZ, NAV2, FKBP5, PKIA, INTU, TMEM108, MRTFB, GNAO1, TNS3, EHBP1, CFI, MVB12B, RGL1, ABCD2, IFI16, CAST, SOX2, LYN, LRMDA, KCNN2, CKB, CDH10, GPR37L1, ITGB4, CNKSR2, OSBPL11, WASF3, AGTPBP1, DPP10, CHI3L1, PPFIA1, CPNE8, PDE7B, DIAPH3, MAP2K6, SLC22A15, TMTC1, ST8SIA1, ALCAM, NR3C2, STK3, MARCHF3, ARHGAP10, PPP1R12B, SLC13A3, CHRDL1, ARHGEF9, GABRA2, SLC39A14, ANO5, WWTR1, PELI2, AQP1, AGFG2, CACNB2, HMGCS1, RNF19A, TTYH1, PTGDS, GALNT15, CNTNAP1, GLI3, GABBR1, GRAMD2B, LHX2, FOS, CPE, VCAN, PFKFB2, PLEKHA5, ELL2, PTN, FAT3, DPY19L3, KIAA0319, SLC24A3, PLPP4, ASPH, EVA1C, TOM1L2, TPT1, WASF2, PLCG1, SPOCK1, KCND3, LAMA2, H3-3B, CDC42EP4, SLC35F1, JUND, NTM, DGKG, SLC24A4, ARHGEF3, BCL6, SUPT3H, SOX5, PHF21B, NPL, POC1B, MAP2, PBX1, DTNA, NLGN1, DSCAML1, CLIP1, HS6ST3, SEZ6L, NCKAP5, SLC13A5, C1R, FGFR2, ZNF708, PTPRJ, GLUD1, SHANK2, ZNRF3, FOXG1, SREBF2, TFRC, SH3RF1, WFDC1, MAPRE2, TAOK3, SPRED2, DPP6, PRICKLE2, CARMIL1, ZFP36, CAMK4, TF, GRIK4, DMD, NKAIN2, FAM184A, COL4A1, BMP2K, FLNA, SLC15A2, CAMK2G, PARP8, NPNT, MYRIP, EMP1, KCNJ3, PPP1R3C, CSGALNACT2, DYNC1I1, CLYBL, CADPS, COLEC12, FADS1, PLSCR4, VWCE, UGCG, ACSS1, IFI44L, LRP4, PLCE1, MAP7, PCDH7, ZNF608, PEAK1, ST18, CHST6, GFAP, RFTN1, TAFA1, ARHGAP5, TMEM184B, ZFYVE28, PLP1, DAB1, CPEB1, GRIN2C, PARP9, PIRT, SYNE2, GRIP1, SRGAP3, CD109, PLCG2, XKR6, ADCY2, IGFBP7, AQP4, EFR3B, TMT1A, CAMK2D, RERG, GAB2, KLKB1, TRIO, EGF, IFI44, FAM107A, TMEM132C, ROBO2, SERPINA3, HIF1A, ERBIN, PDE9A, BARD1, DGKZ, MOB3B, FGD6, ASAP2, CYP4F3, MYO9A, SHROOM3, SEL1L3, NHSL1, TPD52L1, ARL17B, ABCC9, PPP1R9A, STIM2, NFASC, LMNTD1, ENTPD1, TENM4, STXBP6, ACTN1, MAN1C1, C3, SYBU, ARHGAP39, HPSE2, TMEM165, CSTPP1, KREMEN1, MAP1LC3B2, GYG2, TIMP3, RASGEF1A, PSD2, MERTK, TLE1, RBPMS, TSHZ2, NTRK3, CD44, GASK1A, NRXN1, PDE8B, DAAM1, GNG7, RNF182, CCDC85A, IDI1, ILDR2, SEPTIN7, JUN, NCOA7, RYR3, ECE1, AIFM3, COL5A3, GRM3, CASKIN1, LRRC4C, LSAMP, BNC2, PLEKHA7, FGF2, ASAP3, LYST, TLN2, STXBP5L, DPY19L1, EPB41L2, HILPDA, SMC5, RALGDS, ADGRL3, METTL2B, LIMK2, PAM, PRKCQ, TTN, UNC5D, DLC1, IRAG1, GALNT10, ATP9A, ME3, SLC30A10, RASL12, PDZRN3, CTNNA3, PSMG4, CACNA1A, HMBOX1, IGFBP5, EPHB1, AZIN1, ZIC1, GRIA2, ST6GALNAC5, CACNA2D3, TANK, WIF1, IGDCC4, UPP2, SORT1, PIP5K1B, RHBDL3, STAT1, CTXND1, IARS1, MTSS1, ANGPTL4, OAF, PID1, AHCYL2, RAPGEF3, HIPK3, CPAMD8, PTTG1IP, DNM3, LAMA4, FSTL5, ARHGAP24, TNC, CTNNA2, MGST1, SLC6A1, SLC9B2, C1RL, KCNQ5, BRINP3, YBX3, DOCK5, MGAT4C, SEMA5A, DENND4A, ARHGAP26, SAT1, ITPKB, MAP3K14, COL21A1, DGKB, SYNM, HMGCLL1, ERBB4, KANSL1, AHCYL1, IMMP2L, TNFRSF1A, CHKA, ZBTB7C, SDC4, RFTN2, CEP85L, SLC44A1, DYNC2H1, SLC14A1, TNIK, IRS2, KSR2, RASGEF1B, PCLO, SLCO3A1, MACF1, ANO6, SAMD4A, SORBS1, SLC4A4, HKDC1, ATP8A1, RFX4, GAN, RPS27, FAM20C, SNAP91, RASGRF1, RORB, BCAN, SESTD1, DOCK10, PDGFRB, IQCJ-SCHIP1, MT1X, NR4A1, ADAMTSL3, CABLES1, PLOD2, CALM2, FLRT2, ATL2, TEX2, F3, KAZN, ASCC3, SYNE1, PDE1C, CRISPLD1, SNX9, NKAIN3, ABI3BP, ID2, PIK3C2A, EFNA5, MTHFD1L, GPC5, EPHA6, MYLK, ACADVL, LRRTM4, CAMK1D, FREM2, UTRN, GPM6A, RASSF4, RETREG1, ETV5, CSPG5, SOD2, ST6GAL1, CPEB3, FAM135A, ENTREP2, ZFP36L1

Column: pnas.2300052120.sd02.xlsx-Endo-GeneId; pnas.2300052120.sd08.xlsx-Endo-GeneId
Caption: Dataset S02 (XLSX)  Click here for additional data file
Genes (13): GALNT18, SLCO4A1, PLCG2, PFKP, CCNY, ACSL5, CCDC3, AKAP12, GPRC5A, TNS1, ABCD3, ANKRD37, PLOD2

Column: pnas.2300052120.sd02.xlsx-InhPVALBI-GeneId; pnas.2300052120.sd08.xlsx-Inh-PVALB_I-GeneId
Caption: Dataset S02 (XLSX)  Click here for additional data file
Genes (211): ITPR1, DISC1, INPP4B, CRLF3, FGF14, POLR2J3, PTPRS, UBE3A, LINC02210-CRHR1, PLCXD3, BEX3, GALNTL6, PCDH11X, STARD9, ATP8A2, GPM6B, LDB2, ZNF385B, PCSK2, RAPGEF4, GRIN2A, TAFA2, TAFA4, PAM, PLCB1, PKNOX2, CNTN5, CDK14, EPHA7, TRPM3, KITLG, PLCL1, CNTN3, SLIT2, MYO16, CSMD3, SORCS1, GOLIM4, ETS1, AFF2, ZMYND8, DLGAP2, RPL32, PCDH7, HMGCLL1, VWC2L, TAFA5, DIAPH2, SLC60A2, SLC24A3, SRSF5, ELL2, PDE5A, CIRBP, CKB, NLGN1, KCNIP1, SYN2, MYT1L, GPC6, GNAL, CLMP, RFX4, SEPTIN11, RYR3, INPP4A, UPF3A, ABCA10, WLS, PWWP3A, CACNA1C, SHC3, CERS6, MAML2, MRPL41, MAK, KCNQ5, RPL13, PLP1, CACNA1B, RPS28, PITPNC1, CST3, IGSF21, LRFN5, ADAMTS19, RAB28, ZPBP, SLC1A3, PLCE1, DOCK4, PKP4, GALNT18, APOE, ANKFN1, BCL2, AGBL4, CUX2, ETV5, LUC7L2, ST7, HNRNPH1, CDH18, DIPK1A, ATP2B2, RALGPS1, ASIC2, CNTNAP5, GRM3, SCG3, SPRED2, FAR2, TSPAN7, NBEA, TRPC4, SPAG16, ADCY8, EPHA6, CTNNA3, WSB1, DOP1A, TASOR2, RYR2, FRY, VSTM2A, RIMS1, DACH1, DIPK2A, KANSL1, FAM110B, SOX5, MAP1LC3A, RERG, CCDC92, CRPPA, ADGRV1, CLU, ANKRD55, SLC24A2, NEK7, MAST4, ZFPM2, IGF1, FRMPD4, CPNE8, NKAIN3, GULP1, SLC1A2, HECW1, CHRM2, RUNX2, MAP7, MTERF1, AOPEP, NKAIN2, KIF16B, CACNA2D3, ASB3, PREX2, NCALD, CSMD2, SEPTIN7, SULF1, EHBP1, RSPO2, PTN, SYN3, GALNT13, SYNE1, ARHGAP24, PEX5L, LRP8, ARL17B, ASTN2, CNKSR2, SNAP91, TRMT11, KCNAB1, NRSN1, PDE10A, IQGAP2, ST18, FAM13C, PLCG2, DGKG, EFNA5, CLEC16A, EYS, PTPRN2, SLC2A13, KLHL29, ROBO2, GOLGA8B, SLC35F4, RPTOR, ATP1A2, STXBP5, GABRG3, AFF3, TENM2, RIN2, STXBP5L, PRELID2, RASGRF2, TMTC2, PTPRO, GRIK2, SPRED1, CNTN4, MEPE, CAMTA1

Column: pnas.2300052120.sd02.xlsx-InhPVALBII-GeneId; pnas.2300052120.sd08.xlsx-Inh-PVALB_II-GeneId
Caption: Dataset S02 (XLSX)  Click here for additional data file
Genes (85): MYCBP2, PWWP3A, ATP1B3, HERPUD2, ATP6V0C, ST3GAL3, LUC7L2, SEPTIN7, RESF1, RBMS3, CRH, VSTM2A, TAFA4, KCNMB2, MTSS2, GPR75-ASB3, KCNAB1, EEF1AKMT2, AOPEP, TPTEP2-CSNK1E, ANKHD1, GOLGA8B, SPRED1, ANK2, TAFA5, ETV5, PALM2AKAP2, FGF14, TLE5, METAP1D, RPS6KA5, INSYN2A, TSTD3P, TMEM14B, CDC42SE1, PLCG2, MAP1LC3A, SPRED2, ITPRID2, TVP23C, PTPRM, RABGEF1, KCNQ5, DOCK9, TASOR2, STXBP5L, LINC02210-CRHR1, MRTFA, CIRBP, BMERB1, JAKMIP1, GUCY1A2, NRG3, RAB11A, WSB1, MRTFB, ATP8A2, DIPK1A, ESRRG, CSMD3, ARGLU1, RAPGEF6, RCAN2, KCNH1, SHC3, POLR2J3, KCNC1, TAFA2, RASGRF2, SEPTIN11, RELCH, FSTL4, GABRB2, ARL17B, KCNQ3, ATRNL1, DOP1A, RUNX2, SAT2, SPECC1L, ASB3, IQCJ-SCHIP1, SUPT3H, ASTN2, UBAC2

Column: pnas.2300052120.sd02.xlsx-InhSST-GeneId
Caption: Dataset S02 (XLSX)  Click here for additional data file
Genes (203): PLCB4, LUZP2, BACH1, BPTF, ITGA8, APOE, CDH12, BICC1, ADCY8, RIN2, PDE10A, RPL32, PLD5, SAMD5, TAC1, ENOX1, PTGDS, CDC14B, SEPTIN7, PAM, ZDHHC11B, GRM7, NETO2, ASB3, PARM1, SGCD, ANKRD12, OSBPL3, NEGR1, KHDRBS2, KCNH7, VWC2, MRPL41, TASOR2, PRKG1, DIAPH2, CLMP, SLC1A2, AKAP9, SEPTIN11, SST, CACNA2D1, FRY, KCNB2, PALM2AKAP2, NDST4, PDE1C, COL25A1, MMP17, TAFA2, BMERB1, HPSE2, RERG, PARD3, ZNF385B, SLC4A4, TMEM132D, MRTFA, ARHGAP18, PITPNC1, EPB41L4A, LPAR1, MCC, ITPR1, CNTN3, PTPRZ1, RELCH, ZNF124, L3MBTL4, LINC02210-CRHR1, CDH20, NKAIN3, STXBP5L, GALNT2, BCL2, ZNF536, AGBL4, SLIT2, MAML2, SLC24A2, LINGO2, RAPGEF6, DAB1, AHR, EPHA5, GRM1, FRMD4B, STARD9, TAFA5, NPAS3, SLC1A3, SGCZ, GABRG3, ITM2C, MRTFB, RESF1, SLC9A9, CRLF3, ATP1B1, BRINP3, MAN1A1, N4BP2, PLCG2, ETV5, FARP1, HDAC4, CTNNA2, CUX2, SPON1, KCND2, CCDC88A, SPRED1, SLC24A4, ALCAM, LUC7L2, PCDH11X, TRPC6, DIPK1A, POLR2J3, KANSL1, GALNTL6, CELF4, ITGB5, CRPPA, DGKG, GOLGA8B, NFIB, ARL17B, NKTR, LRP8, SYNE1, HTR1E, GALNT14, ANKRD30BL, B3GAT2, DYNC2H1, DOP1A, ANK2, MYO5B, SPAG16, NLGN1, ARHGAP28, ZBTB20, SEMA6D, GPC5, FSTL5, PTN, KHDRBS3, SNAP91, RASGRF2, PPP4R4, HS6ST3, PHF20L1, OCA2, HDAC9, PHYHIPL, ENOX2, KCNAB1, LRRTM4, SMYD3, TRHDE, CSMD3, EPHB6, TMEM14B, EYA4, ADARB2, PDE8B, SPRED2, ASTN2, CAMK1D, SNTG1, CTNNA3, DENND2B, CPNE4, PTPRE, WSB1, MCUB, SSBP2, LDLRAD4, ATP1A2, SUMF1, CACNA1B, GHR, ADAMTSL1, PIP5K1B, ZMAT4, TMEM132C, RBMS3, PTPRK, ITPRID2, NEXMIF, AOPEP, CST3, GOLGB1, ESRRG, ANKRD55, SHC3, THSD7B, SPHKAP, ASIC2, FBXL7, PTPRJ, SOX5

Column: pnas.2300052120.sd02.xlsx-InhSV2CI-GeneId; pnas.2300052120.sd08.xlsx-Inh-SV2C_I-GeneId
Caption: Dataset S02 (XLSX)  Click here for additional data file
Genes (82): ADAMTSL3, WSB1, SARAF, GDAP1, NFIA, RABGEF1, SRSF5, VSTM2A, CIRBP, SNAP91, ANKRD55, PLCB1, CCDC144A, SHISA9, FILIP1L, AOPEP, GRK3, SPRED2, STXBP5L, SYN3, CRH, NXPH2, PLD5, CDKL5, PLCG2, PRKACB, RYR3, ARGLU1, ATP8A1, CRLF3, FRY, LUC7L2, PDE8B, SCG2, RELCH, SYN2, SGK1, SEPTIN7, CBLN4, PLCXD3, GRIP1, ADD3, SH3GL3, MAML3, RPL10, LINC02210-CRHR1, DIPK1A, TRPC3, RBAK-RBAKDN, DOP1A, LUC7L3, CALY, RPL32, GABRB2, TLE2, ATP6V0C, TAFA2, OPHN1, QTMAN, RPL41, JAKMIP1, PDE10A, LRRC7, RPL37, RFX7, ARL17B, WWP1, BMERB1, GOLGA8B, MRTFA, KCNAB1, BACH1, CCK, NCKAP5, POLR2J3, CRPPA, METAP1D, MRTFB, RPS27, TAFA5, RPS25, PALM2AKAP2
